Source: Rummagene, which extracts columns of genes from supplementary tables. Genes are given as human symbols even where the study used another organism, and not in the table's order.

Genes (9): TLR1 TLR2 TLR3 TLR4 TLR5 TLR6 TLR7 TLR8 TLR9
Column: v1.xml-Table_1-TLR

Paper: PMC4095906
